Paper: PMC10790304
Source: Rummagene, which extracts columns of genes from supplementary tables. Genes are given as human symbols even where the study used another organism, and not in the table's order.

Column: DataSheet_1.docx-1-Specificity
Genes (16): CD4, CD40LG, CXCR5, KLRB1, SELL, CCR4, CXCR3, CCR6, TNF, CD8A, CD19, CCR10, LAMP1, NCAM1, CD27, CD69
